Paper: PMC9573969 (part 1 of 3)
Gene lists read by software from the paper's tables and supplementary files (Rummagene). Names were converted to human gene symbols, whatever the organism studied; row order is not kept.

Column: DataSheet2.xls-Table_S1-Gene; DataSheet2.xls-Table_S2-The_primer_sequences_of_CRGs_used_for_qRT-PCR
Caption: Click here for additional data file
Genes (16): ATP7A DLAT GCSH DBT DLST CDKN2A ATP7B FDX1 DLD GLS PDHB MTF1 SLC31A1 LIAS PDHA1 LIPT1

Column: DataSheet2.xls-Table_S3-Unnamed_2
Caption: Click here for additional data file
Genes (48): MAPK8 SCP2 VCAN STAT1 CXCL10 PGK1 PAX6 NXF1 ACTN1 ANGPTL4 CDKN1A AURKA PDHA2 SLC19A1 TFF1 JAG1 FABP4 ARHGEF2 PCNA PTPRC ACAA1 POLR2H CYP1A1 MX1 SHH ARCN1 B4GALT1 JUNB C2 TJP1 ACTA1 ABCD3 GREB1 ATF4 CASP3 FDPS TGFBR1 MYC CDH16 IL4R FADS1 GSR KLK3 ALAS2 COL3A1 SOCS2 NDUFS3 F2

Column: DataSheet2.xls-Table_S3-Unnamed_3
Caption: Click here for additional data file
Genes (49): ADIPOQ CA12 KLK2 HERPUD1 PTCH1 UQCRB TMED10 DDIT4 CXCL2 TSSK2 SMAD7 CASP9 SLC6A8 PDK1 ALDOA NFIB PIK3R3 SPTBN2 BRCA2 BTG2 IL6ST C1S CISH PPOX POLR2A PSMD8 RHCG CCNA2 NEUROD1 CCL2 TNNI2 CLDN7 COL5A2 ABCD3 MRTO4 NHERF1 IL12B POSTN ACAA2 CTNNB1 NOTCH3 CYP51A1 PRDX2 PROC CLASP1 ITGA2 ACOT8 FAH ISG15

Column: DataSheet2.xls-Table_S3-Unnamed_4
Caption: Click here for additional data file
Genes (49): PARN IDI1 MDM2 TPD52L1 OAS1 FECH TGFBR3 NHERF1 ACTN3 PSMD7 TNP1 ATF3 TOP2A KIF11 STAT1 GBE1 IFIT1 NRCAM JAG2 MYL1 ACSL3 CCL5 ENO1 CALR DCXR ACADL SLC27A2 BAK1 ISL1 GRB2 NOTCH2 C1S TXNRD1 SPRY2 TMEM97 ACOX1 POLR2G DFFA FGFR3 PPARG MAL CFB COL5A1 TGFB1 NDUFS2 COPB2 PIM1 FSTL1 CCP110

Column: DataSheet2.xls-Table_S3-Unnamed_5
Caption: Click here for additional data file
Genes (50): NFKBIB CCNG1 SDHA PRSS23 RAB14 POLR2E NRP1 IFIT3 ACADM NOTCH1 LRPAP1 FDFT1 CYP1A2 HK2 SMURF2 HSD3B7 CASP7 C1R ACSL1 LYPD3 APH1A MMP14 LIPE SOD1 HBEGF EXOSC4 NOS1 RRP9 MYB IL1R1 HMBS NKX2-2 CDC5L TPI1 CLDN19 IL2RA ZPBP NFKBIA SET FBN1 CENPE IL12A MX1 TNNC1 TFPI CCNB2 KIF23 PFKL PIAS1 FPR1

Column: DataSheet2.xls-Table_S3-Unnamed_6
Caption: Click here for additional data file
Genes (50): POLR2J HSD17B4 CENPA DPEP3 MMP16 STC1 ATP7A DGAT1 DLL1 CKS2 IFI44 UQCRC1 ACOT8 DLG1 ECH1 PDE6B CFLAR F10 PES1 IFIT3 SERPINE1 RBP4 PKHD1 HSPA2 CAMKK2 CSF2RB MAP2K6 SCG2 ALDOA TNFRSF4 DHCR7 GCLC TNNC2 SNRPA1 PFKP SMURF1 GYPB TNFAIP3 CCL20 COL1A1 CA12 ALS2 PCSK1 GSTA3 PGK1 ANXA9 CD3E FAS HSP90B1 HES1

Column: DataSheet2.xls-Table_S3-Unnamed_7
Caption: Click here for additional data file
Genes (48): IGFBP4 PLG CCND1 ENO2 ATP6V0A4 ALAD TOB1 FN1 HSD11B1 MMP14 PTGS2 CAT LPL CD3D CYP2J2 SOCS3 BIRC5 MYH3 SLC7A5 NKX6-1 SOCS1 PDZK1 SQLE IL1A BMPR2 BIRC3 AXIN2 DCLRE1B SIDT1 NDUFA9 POLR2F ADAM2 ERO1A XBP1 POLR2H TJP1 ECI2 TFB2M ACOX1 AKR1D1 AMOT COPB1 NKX3-1 RAN IFI35 MAPK9 ABCC1 ARF6

Column: DataSheet2.xls-Table_S3-Unnamed_8
Caption: Click here for additional data file
Genes (49): SYBU ANXA9 VEGFA CYP27A1 CD28 GADD45A SLC2A2 UNC5C STAT3 PGM1 DNMT1 NDUFS4 PSEN2 TNFRSF9 EHHADH CXCL8 SERPING1 ALAS1 GPX4 EXOSC9 FZD1 LAMP2 AKT1 RHD SKIL PMAIP1 POLR2C CDC20 IRF7 MAP2K5 ACTL7B COL6A3 SRSF2 CRYBG1 ALDOB CPT2 CXCL1 TMPRSS2 C1R COL17A1 EXOSC5 MYL11 ACSL1 ABCD2 HMGCS1 CTSC MYO9B ETV4 NTF3

Column: DataSheet2.xls-Table_S3-Unnamed_9
Caption: Click here for additional data file
Genes (49): TNNT3 NSDHL GLRX DONSON VEGFA GSTK1 CELSR2 ACSL3 CTSL SEC11A APPBP2 IPO4 TUBA4A PLK1 G3BP1 GYPA EGFR PEX1 PHLDA3 ADGRG1 AGGF1 ALDH3A2 XBP1 CASP8 MAPK1 NECTIN1 PSEN2 NDUFS1 IFIT2 PF4 CCL7 NPY1R OSMR IER3 POLR2K MYH9 SHROOM2 RSAD2 FZD1 CD36 GAPDHS SCN10A MPO ADH1C NDRG1 LYN SKI HSPA5 SERPINE1

Column: DataSheet2.xls-Table_S3-Unnamed_10
Caption: Click here for additional data file
Genes (50): OAS2 COL1A2 MXI1 CYP8B1 THBD HCLS1 C4BPB STARD7 TUBGCP3 TUBA3C PRDX1 IGF2R DUSP6 ATF3 TNNT2 TAS2R4 GPAM MIX23 HSD17B4 SERPING1 PDZK1 NDUFAF4 ACVR1 TAP1 JUN SLC1A5 CLDN9 SELENBP1 EED SRPX CENPN PLCG1 DCX RRAGD TJP3 GTF2H3 LSS F5 UGDH NOTCH4 PLCB4 FZD7 TTK CCL22 IFI44L CD83 HEY1 NDUFA2 IL2RG HK2

Column: DataSheet2.xls-Table_S3-Unnamed_11
Caption: Click here for additional data file
Genes (50): ADIPOR2 BLVRB PMEPA1 DTX1 CASQ2 EXOSC1 GINS1 LEF1 COL4A1 COPE CKAP5 SCG5 CDKN2B LDHC NPM1 MLYCD NOC4L PNPLA8 FGFR1 C2 ASL IFITM1 PKM MVD CCNE1 CDH3 TAP1 M6PR MMP13 BMPR1B BCL2L11 NRIP1 NDUFS8 IFNGR1 GLI1 PRDX6 DTNB PGR MDGA1 IL18 ALDOC PRC1 TRIB3 SPCS1 CXCL11 CPT2 CCL20 MET HK2 POLR2D

Column: DataSheet2.xls-Table_S3-Unnamed_12
Caption: Click here for additional data file
Genes (50): PHYH EPHX1 ACAA2 THY1 BUB3 CYP4A11 IFI27 GINS4 CXCL3 TMEM8B ERCC3 GSK3B MCL1 PHLDA1 GCLM AXIN1 TFRC TNFRSF21 GPI CCR7 MYC LDLR NQO1 TYK2 EXOSC5 F7 PEX11A RACGAP1 DDX25 SDHB ETV5 DLL1 FOXA2 RET ACTC1 MLPH PPT1 NCOR2 F12 NDC80 EIF2AK2 HK2 SFN CTNND1 COL4A2 GYPE IRS1 MAF CRTAM HTR1D

Column: DataSheet2.xls-Table_S3-Unnamed_13
Caption: Click here for additional data file
Genes (50): GCK IL2RB HSPB8 SLIT1 PRM2 RETSAT AP3S1 FZD5 CCND2 ALAS1 IFNG KIF11 NKD1 MAP2K3 DECR1 GYPC THY1 SLC27A5 ASNS GRPEL1 IRF9 TXN CFI FADS1 EIF3D MAFF DDB2 TM7SF2 LDHA ETFB IL13RA1 ZMAT3 DDIT3 H2AZ1 CTSS IL1B CDH1 MYB VCAN PREX1 MYOM1 PTPRM SRM NNT RSAD2 MXI1 EDN1 MAST3 SERPINE1 ITGB2

Column: DataSheet2.xls-Table_S3-Unnamed_14
Caption: Click here for additional data file
Genes (50): AKT3 CDKN1A GSTM4 LGMN CDK6 SOD2 EXT1 ALDOC SLC2A1 ATP5PO TLR2 IGFBP3 ZBTB10 EPB42 ICAM1 EGR3 NUSAP1 CD3G MMP2 OASL DDB2 ECH1 TMEM97 POLR1C WNT5B MYL4 AKT2 PA2G4 MAFB SPTAN1 ARFGAP1 MAML2 XPO1 BET1 JUNB SLC6A3 CYP7B1 CD40 MX2 TCP11 LIG1 NFKB2 COL5A2 ARHGEF3 TPBG SLC27A2 PCSK9 LIMA1 ACOX1 CTLA4

Column: DataSheet2.xls-Table_S3-Unnamed_15
Caption: Click here for additional data file
Genes (50): TNFAIP2 GNL3 IRF1 MAD2L1 XPC PPBP HMGCR FBL PLG CXCL9 RAC1 ECI1 ATP5MC3 EPHB4 EBP FEN1 EIF2AK2 IFNGR2 NUMA1 SIPA1L1 EI24 PIAS2 CLCN3 SLC4A1 ITGAV EGR3 CYP2C18 CKS2 DIABLO CD86 CLDN8 VCL SMAD1 PRDX4 CYP27A1 ACADM PEX13 CUL1 SLC25A10 NFIL3 IFRD1 INS KRT19 C3 NOTCH1 HEY2 P4HA1 WFS1 MYBPH TGFBI

Column: DataSheet2.xls-Table_S3-Unnamed_16
Caption: Click here for additional data file
Genes (50): CD83 IL6 F9 SCD IL10 PEX26 SELENOS PLOD2 IL10RB PDX1 TGM1 G0S2 OAS3 DCBLD2 AP2S1 KIF2C PCNA GUSB RIPK1 PTS NOLC1 NR1D2 NRP2 PAPOLB RHCE MCM2 SMAD6 SPCS3 PERP JAG1 SHROOM2 HBEGF HADH ADM LRIG1 ARL3 MYH7 SRPRB C1QA ELOVL5 PSENEN SPARC SERPINA5 NDUFS7 PEX14 BAX SPTBN1 ARRB2 IFIT2 EIF4A1

Column: DataSheet2.xls-Table_S3-Unnamed_17
Caption: Click here for additional data file
Genes (50): SCP2 KLF6 PCDHB1 OAZ3 DNAJB9 PFKFB1 RHAG ABCC8 GABRA3 CANX JUNB TLE3 ATRN PDLIM1 PPP1R15A OLFM1 KDM4B WDR43 MKI67 INSIG1 FABP1 CLTC CTSO AKT1S1 MYH8 ATP5F1A IL1B IKZF2 CXCL10 TUBA4A LUM WNT5A P4HA2 IDH1 IL6 TNFSF10 KCNJ8 MCM4 BIK NECTIN3 PMVK CYB5A POLR2I AGXT DDIT4 CASP1 UBE2N GHRL KIF2C MAML1

Column: DataSheet2.xls-Table_S3-Unnamed_18
Caption: Click here for additional data file
Genes (50): CTSV THRB NECTIN2 TSPYL2 KIF5B HSD3B7 NPY1R ACOX2 GZMA BCL10 PGAM1 IL1R2 AURKB PEX7 TGIF1 SORBS1 KAT2A BIRC3 TLE1 TXNRD2 MCM5 NGLY1 ANXA2 ENO1 IL10 RABEPK LAMC1 ACTN2 IAPP LYN IL1A MVK IRF9 FABP2 SUPT4H1 NAP1L1 CUL1 TMPRSS6 TAP1 AP2M1 TLR2 ATF3 IRF8 TAL1 APP PGR NDUFV1 PHF7 PSAT1 ACTR2

Column: DataSheet2.xls-Table_S3-Unnamed_19
Caption: Click here for additional data file
Genes (50): CORO1A POLD3 LPL PRKAR2A SRP9 COX5B TNFRSF18 PLAUR YPEL1 CD4 MCM7 DGAT1 LOX ODF1 NOP16 MMP9 PFKP CROT RER1 L1CAM MARCHF8 RHOBTB3 ACADS CXCL10 TPX2 TTK TNNI1 FURIN LAMTOR5 GNAI1 GNPAT EPHX1 WNT2 SCNN1A CBX3 CLDN14 GAS1 BIRC3 ADD3 NFYA JAG1 PYGB IL1R1 HADH UBE2J1 IL3RA ADAM9 BID BAX SP110

Column: DataSheet2.xls-Table_S3-Unnamed_20
Caption: Click here for additional data file
Genes (49): COL3A1 CYP39A1 ATF3 WNT6 LDHA CALR HIBCH SPTB LAMC2 PROZ IFI44 SC5D APC UQCRH XBP1 DHRS3 NEUROG3 KIF1B CALM3 FGF9 SMAD3 DDX60 IFNAR1 DTX4 FASTKD4 SESN1 ACRBP CCT3 RYR2 LCAT CDKN1B AK4 UCK1 G6PD FLOT2 POLR3GL CRYAB CD69 TPD52L1 PTPRC ZFP36 ELK4 YWHAB MELK CDKN1A LCK SMC4 PLG ABCD2

Column: DataSheet2.xls-Table_S3-Unnamed_21
Caption: Click here for additional data file
Genes (49): KHSRP SCP2 ATXN1 CCN2 MTHFD2 UROD NDUFA1 FKBP1A SPP1 DDX18 ECM1 MSRA NKX6-1 FOXO1 NCK1 SLC35D1 BUB1 SLC25A17 HMGCL UBE2L6 CEP250 FAM162A BST2 POLR3C ARF1 FADS2 YBX2 ABCC4 GDNF MMS22L HRAS DCBLD2 MMP1 C1QBP SAP30 C1QC ICAM1 PLAUR ABCA3 TNFRSF1A ELOVL2 PTCH1 AREG CASP3 THY1 FDXR P4HA1 SGCG GADD45A

Column: DataSheet2.xls-Table_S3-Unnamed_22
Caption: Click here for additional data file
Genes (50): PAFAH1B1 DNAJC3 U2AF1 MAP3K7 AKAP7 NIP7 CENPF NAA38 AKT3 IL17RB ADAM19 NF1 JUN CAP2 PEX2 OCRL HBQ1 VASP CYP7A1 TIMP1 CCRL2 NCOR2 GTF2B RET PIDD1 TAGLN RASGRP1 HRC HSD17B11 CAMK1D ATP5F1C DDIT3 NRP1 C2 INHBA CFB PMM2 HMGCR ELOVL5 PFKFB3 FADS2 MBP USP18 XAF1 GSS PDK1 MYD88 DECR1 PPARD CSNK2A2

Column: DataSheet2.xls-Table_S3-Unnamed_23
Caption: Click here for additional data file
Genes (50): FAM162A OLR1 BMPR1A TMBIM6 CDKN2C DPP4 SRXN1 PIKFYVE VEGFA NAA11 VLDLR ATP5F1B PRDM2 ALDH1A3 WDR74 ITGB1 CDKN1B PSMB8 DCAF11 ACAA1 ATP8B1 IDH1 BMP1 AQP9 COL7A1 DKK4 FMO3 EGR3 TFPI HLA-A EXOSC2 NASP HSD17B7 SLC2A3 POLR1D SAT1 KAT2A SP110 UBE2L3 TPBG AMBN HACL1 ICA1 TNNT1 GCG CDC42EP2 NRIP1 RACGAP1 ACVR1B RASA1

Column: DataSheet2.xls-Table_S3-Unnamed_24
Caption: Click here for additional data file
Genes (50): IDH1 IL1B ZYX LOXL2 BYSL TOGARAM1 TNF KIF3B KLK1 HIPK2 COX7B TFF1 ITGB2 PIPOX SDC1 ME1 EFNA5 BNIP3L TBK1 TULP2 FOS MON2 NOP14 TALDO1 CSF3R SSBP1 DES HDAC2 IFIH1 CTNNB1 NQO1 HEYL LFNG NUDT21 ANXA13 AZGP1 PDGFA ERMAP CENPE ETS2 VWF CDKN2A TSPAN1 OASL HAO2 ASS1 EREG DPP4 NCBP2 WARS1

Column: DataSheet2.xls-Table_S3-Unnamed_25
Caption: Click here for additional data file
Genes (50): HSPD1 ADAM8 TAP1 COL6A2 TPI1 SCD BST2 AEN KLKB1 MYOZ1 MAPT HIPK2 SREBF2 SDHD KIF23 SRSF1 EGLN3 PTK2 ACTN4 C3AR1 CCDC88A SKP1 TFF3 PAX4 ATF6 GSN ARFGEF2 MGLL HLA-DQA1 RTN1 ADAD1 ABHD2 DKK1 ITGB3 SDC2 AKR1C3 ACTR3 TST SLC34A3 BATF3 BCL2A1 EIF2AK1 FGA PSMB8 HSD17B11 NUP205 NELFE OXSR1 SERPINA10 PEX6

Column: DataSheet2.xls-Table_S3-Unnamed_26
Caption: Click here for additional data file
Genes (50): TMED2 SMAD3 SAT1 GTF2F1 PPM1D PLK4 SLPI GLRX2 TCF7 LGALS3BP ITGAV CYCS TCP1 CLDN4 CD1D SLCO2A1 IFI44L PCYT2 F11 RYR1 SYT13 BHLHE40 PC HYOU1 FKBP4 CD59 APP CPOX CRMP1 E2F5 SOD1 GNA15 MLYCD KIF15 TNFSF10 REG1A MCCC1 CRAT SYCP1 UBE2C P4HA1 RBX1 PPP1R15A ERO1A SCNN1A KLF10 ALOX12B SLC22A1 E2F1 ORC6

Column: DataSheet2.xls-Table_S3-Unnamed_27
Caption: Click here for additional data file
Genes (50): PEX11B RAB27A CXCL1 NDUFA6 ERCC5 PCNA CALCB HMOX2 MCM2 PGLYRP1 MYH9 GSTM3 CADM3 ABAT THBD ACSS2 GSTO1 CD80 MCM6 CR2 MPP1 PRKG2 THBS2 IFITM3 NAPG DBI ACTR2 CMKLR1 CASP6 ADAR B4GALT7 MYD88 DDX4 PCBD1 TCF7L2 NOP2 SCGN PTGER2 PGM1 GNPAT RRP9 BIRC5 BMP2 ZC3H12A SLC7A1 FOXO3 CSRP3 KDM3A WNT1 SLC27A2

Column: DataSheet2.xls-Table_S3-Unnamed_28
Caption: Click here for additional data file
Genes (50): LIG1 HSD3B1 HLA-DRA VAV2 MMP15 NDUFAB1 FES PTGER4 PPAN FBP2 ITGA3 PLK4 TMX1 MMP11 ARG1 LONP2 ARRB1 IDH1 SOD2 HNF1A HSPB1 ISG20 GLRX5 A2M DHCR24 FGGY ITPR2 NOP56 MLF1 SEMA3B ADAM12 ATF3 DDX60 CCND3 RETSAT FLNB ENG EIF3B NUMB SQSTM1 FURIN DENND5A REEP5 CNTROB BTG1 CCNG2 VEGFA MCM3 GCNT1 COL16A1

Column: DataSheet2.xls-Table_S3-Unnamed_29
Caption: Click here for additional data file
Genes (50): ERCC1 BCL2L13 S100A10 MMP11 LDHA NF2 SORD RUNX1 LIF LGALS3BP ADH4 TSPAN5 TEKT2 COX8A GBP2 CXXC1 IGFBP3 ADAM17 PAM PTTG1 SLC2A4 ABCA2 NNMT NF1 CSF2RA MMP10 APC NOP56 LAP3 STXBP1 XBP1 LFNG PSMD14 ATP2A1 IDH1 PFKP THY1 S100A4 SLC25A4 CDO1 TXNIP GPER1 FASLG POLE CELSR1 SQSTM1 NR4A2 SPRR3 SLC2A1 ITIH5

Column: DataSheet2.xls-Table_S3-Unnamed_30
Caption: Click here for additional data file
Genes (50): PHTF2 LLGL2 IL15RA FIS1 SLC19A2 IRF1 TPM1 EGR3 B4GALT1 IL1A ATP6V1B1 CKM GBP4 RCL1 GYS1 DVL2 PRIM2 ERCC4 CELSR2 SPOCK2 SPR SNRPA F8 RND3 OSBP2 CNTFR IL2RB HAO1 NDUFB4 SLC25A10 SCAMP1 TLR1 STK39 CHPF CDK1 RPS6KA1 TSC1 TMEM158 IL15 PPM1A SUCLG1 GBE1 CHGA ETHE1 PRKCA SPATA6 IGFBP1 MSX1 FMO1 ACO2

Column: DataSheet2.xls-Table_S3-Unnamed_31
Caption: Click here for additional data file
Genes (50): B3GAT3 PLSCR1 SH3GL2 PPARD ECH1 VDR SVIL HLA-G CDC27 ATP5MC1 PEX6 PWP1 F10 TNFAIP3 PEX16 GAPDH AGR2 CNOT4 ANK1 CD44 PGK2 IRF9 EDN1 PLPP3 VNN1 IER3 RAB31 CDH2 IRF8 KIF4A POLD4 RAD51AP1 ALDH9A1 GADD45B SERPINH1 GPX3 ME1 LGMN ACHE TPD52 NEXN NAMPT VTN CDKN2B PTPN11 NPM1 RTN4RL1 DTX2 RELB XIAP

Column: DataSheet2.xls-Table_S3-Unnamed_32
Caption: Click here for additional data file
Genes (49): CYC1 FAS CDH1 BHLHE40 NCSTN HPN NRP1 NFE2 HLA-DMB OPRK1 RAB2A TRAF1 KRT19 UPK3B CHST12 NCOA6 NELFB RFC2 NUPR1 PCSK2 MMP2 SHOX2 ABCD1 CDH6 SCAF4 PML MYOM2 CNTRL ESPL1 CTSB CBS TIMP1 PHYH MYBL1 IDI1 TP53 DCP2 PRDM1 PSMB9 ABCB4 AIMP2 APEX1 NR3C1 PDGFC EHHADH ST3GAL6 MAPKAP1 HSPA2 POR

Column: DataSheet2.xls-Table_S3-Unnamed_33
Caption: Click here for additional data file
Genes (50): NCOA3 ID1 AHSP PLCB1 PML NOTCH1 CDK5R1 BTG2 RRP12 PIM3 PDIA6 ADAM15 COL11A1 INSM1 CDKN2D TUBGCP5 FBXW11 HERC6 HAX1 MAD2L1 GALNT3 SULF2 MYL6B APOH MREG OLFM1 SERPINA1 PSMG1 ACSL1 GAMT YTHDC1 RFC2 NDUFB6 HDAC5 B2M ITGB8 CTSB NDRG2 SOD1 IL7 GUSB TXNL4A CCN5 ACRV1 COG2 ANGPTL4 ALDH9A1 HS2ST1 RPA2 IL18

Column: DataSheet2.xls-Table_S3-Unnamed_34
Caption: Click here for additional data file
Genes (49): CD79B RRAD KIF4A UPB1 PTAFR IGFBP2 IL4 ATP6V0D1 JUN BAK1 ABCB1 ELL VLDLR IFIH1 LEFTY2 ETS1 EEIG1 PPARG MAP7 ATP5F1E NEK2 BLVRB CCND2 MPI IGFBP6 RAF1 SPTA1 VAMP3 THBS1 PSPH PTK2 PRG2 SAMD9 HNRNPR YWHAG MGST1 MBL2 RPA3 PPRC1 DUSP1 HADHB FASN CTSO SST TPM2 MLYCD CLPB ADAM10 PRODH

Column: DataSheet2.xls-Table_S3-Unnamed_35
Caption: Click here for additional data file
Genes (49): MYL2 COX5A FRAT1 KIF22 UBE2L6 DNAJB9 FLNB ABCG8 RYR1 PRF1 NDUFAB1 DCXR SUV39H1 SERPINE1 F13B CD40LG OPHN1 JAG2 LGALS3 FAP MAP3K8 ERGIC3 CMPK2 TNF NAMPT ELP4 GNPDA1 CRISP2 LYN TCOF1 PREB BRCA1 PSMB2 ECHS1 MMP9 CAMK4 ECH1 MSMB AHR TAF10 HADH ABCC1 ADGRL2 EBI3 MAPRE1 MAP2K3 ISOC1 ADM CDKN1C

Column: DataSheet2.xls-Table_S3-Unnamed_36
Caption: Click here for additional data file
Genes (49): PTGES STC2 MCM5 CD247 AQP9 TNFRSF1B NINJ1 LDB1 LOX CKMT2 UQCRC2 FGD6 ACADS PDCD4 GPD2 DLG1 SRPRB ETS2 ATF5 BNIP3L TRIM33 DAP FTL FKBP5 AKR1A1 CDKN1A CSNK1E CBLB DOP1A LUM LAMB3 RRM2B PLAUR BGN GPR19 HMMR GATA3 CLTB WNT7A RPTOR ZC2HC1C INHBE YWHAH HPRT1 TMPO TIMP1 SEC31A IFITM3 IFI27

Column: DataSheet2.xls-Table_S3-Unnamed_37
Caption: Click here for additional data file
Genes (49): SUPT5H ATOX1 PDP1 HERC3 RTP4 COX6A1 SERPINH1 ATP2B4 ADIG HK2 ISOC1 PDK4 CLDN11 FOS GCK BIN1 ADAR MCM6 IL2 CTSV F3 CCND1 NDRG1 BRCA2 CFL1 UBE2T VAMP4 SLC29A3 IGFBP3 SLC22A4 CRLF2 NFKB1 AKAP4 CALCR EPHX2 PPFIA4 DPYSL2 GOSR2 BHLHE40 RETREG1 ANXA5 CXCL6 CA2 PAK3 AFAP1L2 RAB31 RBPJ KPNA2 BCL2L11

Column: DataSheet2.xls-Table_S3-Unnamed_38
Caption: Click here for additional data file
Genes (47): HLA-DMA STK25 SIAH2 SERP1 TJP1 CCNA1 MMP8 C4BPB B3GAT1 RPA3 EDN2 FSTL1 HSPA9 CDH4 STAT2 ABCD1 HSD17B10 IL2RG PPFIA4 TNFRSF1B AHCY SDC4 NR1H4 FZD8 NIPBL WDR90 LY6E S100A10 CLIC2 TP53INP1 LHX2 NME1 CDK4 G6PC2 MYH1 SPP1 BTG3 CDKN3 ATP5F1D BCL2L1 INHBA PLK1 PGM3 ECHS1 IGFBP4 VPS4B CBX3

Column: DataSheet2.xls-Table_S3-Unnamed_39
Caption: Click here for additional data file
Genes (47): POSTN CDK1 STAT2 CHKA PLK1 SAMD9L COMT NFYB MAFF DNAJC12 EGLN2 TP53 SLC20A1 ETV1 CD160 CDC25A ENO3 PEX14 TRAF2 RASA1 PKLR NAPA HOMER2 IRS1 CCT6B COX6C CD14 OSM QDPR HSPA5 ZNF185 GPRC5C NFKBIA SNAPC5 A2M CHPF2 PEX19 F2R HMGCL TRAK2 ALDH1A1 SNRPD1 FBXW7 PLEK EGR1 GABARAPL1 STAT1

Column: DataSheet2.xls-Table_S3-Unnamed_40
Caption: Click here for additional data file
Genes (47): THY1 GCLC ERCC2 CS TNFSF10 MSX1 H2AX NEK2 G6PD SORBS3 GNAS ACADVL NHP2 CXCL9 NPC1 MCM3 FLII ELL2 SKP2 IRF4 IL6 CLEC4A PACRG ACSL5 ATP5PF TIAM1 LIF CDK9 PHB1 GNGT1 LMO2 PLK3 EGLN3 SATB1 C5 GSTM2 SLC19A2 ADIPOR2 LY6E MYC GP9 MMP10 AOX1 PTPN1 DDIT4 EEF1B2 SSRP1

Column: DataSheet2.xls-Table_S3-Unnamed_41
Caption: Click here for additional data file
Genes (47): FXYD1 LGMN TNF BNIP3L ID3 ZC2HC1C CFB RASA2 TOP2A PTPN2 ALDH9A1 NDUFB3 GSG1 MDH2 SLC22A12 DCTN1 SPP1 TSPAN13 HEY2 SRGN TNFSF15 UAP1 ECH1 PLAUR CDC25B SRP14 HSD17B11 RFC3 CLDN8 KEL SLC2A3 SLC1A4 TIAM1 MASP2 ACAT2 H2AX UBE2N WASF1 HSD17B4 IFITM2 IL10RA MCM4 XPC CCND2 STX7 HSPD1 SBNO2

Column: DataSheet2.xls-Table_S3-Unnamed_42
Caption: Click here for additional data file
Genes (46): PLA2G4A CDK4 HEY1 SPMAP2 BMPR2 KDM6B SEC24D MCM6 FGG SLC7A5 NTNG1 CHST6 FHL2 CASP4 IFNGR2 IGFBP3 SEC22B C3 DHCR24 CA4 DDAH2 EVL AK1 CXCL12 AVPR1A TOP2A INHBA ADCY2 IL1B TNC RPA2 CAD TSPAN7 NR4A1 PNP IDH3B TPM3 PLK4 HELZ2 EDAR FZD2 JUNB AMACR NOG SLC25A1 RANBP10

Column: DataSheet2.xls-Table_S3-Unnamed_43
Caption: Click here for additional data file
Genes (46): BIRC5 ADGRE1 NFKB1 CSF1 GLS VPS45 TRIM21 HGFAC CDKN1B C8A ITGBL1 ELOA PTPA LMAN1 BCL2 MAP3K8 HSPA4L CDC6 DMD CLDN15 F2 CXCL11 ELOVL5 NFIL3 TNFRSF12A ARID4B TFPI2 OGDH ADH1C CYP46A1 RAB31 SCUBE1 TLR3 PGLS KCNMB1 BMPR1A ACADL DUSP2 TRIAP1 TRIM10 HDAC11 RPL18 XBP1 TRIO SSR1 PLSCR1

Column: DataSheet2.xls-Table_S3-Unnamed_44
Caption: Click here for additional data file
Genes (45): PLAU NID2 PKP3 TAF12 CST8 TOB1 IGFBP3 BAK1 THBS3 ARHGEF11 PMAIP1 IL12B CREBBP IL18R1 F11 MYBBP1A LIF STX16 NUDT19 LSP1 CDC34 TENT5C SLA NDUFB8 EMP1 TRIM21 FOS IFNGR2 ZAP70 ADH7 CX3CL1 USP18 PMEPA1 VAV3 PGAM2 PEX13 LPAR1 CCNB2 RHOB EDEM1 CASP4 TSPO2 PGK1 CLU CCNF

Column: DataSheet2.xls-Table_S3-Unnamed_45
Caption: Click here for additional data file
Genes (45): CROCC PTX3 STAG3 PTS RBPJ PTGS2 EDC4 CYP26A1 NECTIN4 PARP14 IDH1 CSF1 RRM2 STX4 DCC YKT6 AREG ADAM9 ERRFI1 TNF MYC CD74 UTP20 ID2 NELFCD CDADC1 GRPEL1 DDX39A CHST1 MMP14 FGF6 CCND2 PRDX5 CYP26B1 INPP4B MCM5 NDUFA6 UROS PRKCA CHRNB1 SURF1 DDX18 KATNB1 RHOB ITGB5

Column: DataSheet2.xls-Table_S3-Unnamed_46
Caption: Click here for additional data file
Genes (44): TRIB3 MMP3 EIF2AK3 CTSC TAF13 MCCC2 KIF5C CD40 MGMT CTPS1 OVOL2 PRC1 HSPE1 HHEX TRIM26 EPSTI1 SNX2 PPP1CA MAOA GPX3 STK25 FOSL1 GPC1 HMGB2 S100A1 XK GSN FKBP5 CRAT CXCL6 HSPA1L RPS2 KRT4 APAF1 LMNB1 COX6B1 SPEG PEX11A PF4 RRP12 ECSIT HK1 JAM3 PRMT3

Column: DataSheet2.xls-Table_S3-Unnamed_47
Caption: Click here for additional data file
Genes (44): CITED2 FHL1 NDUFB5 C1S PRKCE HSD17B6 CXCL16 HAO2 FARSA SELENOP BUB1B GFUS PARP12 SERPINA6 SIAH2 RALB NR4A1 PDGFA GLRX ACLY ARFGEF1 SPTBN1 PDAP1 CAPN2 TAF6 CDH11 VIM IDE SLC25A23 ETFBKMT PDGFRB ANLN E2F3 GSTM3 TRIB2 GBE1 CXCL13 TNFRSF9 TSKU SNCA USP15 TRAF2 MTHFD2 LDHA

Column: DataSheet2.xls-Table_S3-Unnamed_48
Caption: Click here for additional data file
Genes (42): INSL5 SDCCAG8 SRPRA ISG20 KIF15 COXFA4 ACTN3 PLAT NMI SLC23A2 CDK5RAP2 HSD17B7 NDUFS2 RXRA EPHX2 GNMT TNFRSF12A CAVIN2 LTBR TAF9 ITGB4 RFC3 MAP3K6 ARF1 TSPO CLTA ADCY9 ABCB1 CR1 RUVBL2 CAPG JAG1 ALG1 DNAJB8 B2M WWTR1 LOXL1 LYN RIGI NDRG1 SLC7A11 MARK3

Column: DataSheet2.xls-Table_S3-Unnamed_49
Caption: Click here for additional data file
Genes (44): SCARB1 LTBP1 PCP4 SSR1 FBLN5 GTF2A2 LAS1L PEX5 FN1 ACTG1 NDUFB1 CLN5 IL13RA2 GALK1 NOLC1 KRT19 CHEK1 IL15 GFPT1 BLVRB RASGRP1 CCND2 ACVR2A TMPRSS3 TCAP DUSP6 CCL4 PRDX5 SMC3 GP1BA UBAC1 RNPS1 RNF31 RASA1 FAS PRNP MCEE BCL3 BSG RALGDS ST3GAL4 BCAR3 EZH2 MKNK1

Column: DataSheet2.xls-Table_S3-Unnamed_50
Caption: Click here for additional data file
Genes (43): AKT2 CA1 BCL10 MYLK COL12A1 ERN1 MUC1 PENK PRPS1 CHEK1 CTSH IPCEF1 HLA-C GLA NLRC5 UBE2S CAMK4 WSB1 LTB CFHR2 CDK1 KMT2D JAG1 ACAT2 SERPINB2 PXMP2 M6PR PEMT IL17RA PUS1 HACL1 SERPINA3 ITGAV VPS37D TUBGCP2 LDLR EIF2S1 SERPINB5 THBS1 COX4I1 XIAP SELENOW GCH1

Column: DataSheet2.xls-Table_S3-Unnamed_51
Caption: Click here for additional data file
Genes (43): NR1I2 TMEM8B GPD2 CHCHD10 IRF4 CCL2 NME1 AUH TIMP1 CXCL10 HSPE1 RBPMS MAOA LGMN NSD2 RANBP1 PTEN B4GALT1 ALDH1A2 ELN CASP1 FKBP14 NMI CA2 SMC4 BBOX1 ABCG4 IFNGR1 SQSTM1 IRF1 FNTA ESPL1 SGMS1 WFS1 PYGM BDKRB1 DGKA OLR1 COX7C LPIN1 MYL3 GOT1 KAZN

Column: DataSheet2.xls-Table_S3-Unnamed_52
Caption: Click here for additional data file
Genes (43): CST7 MAK ZBTB17 MCM5 CYFIP2 CCR5 MYH7 HDAC1 FBXO6 RXRB UQCRFS1 USO1 BSG CDH11 PYGM HPGD IDO1 MKI67 CACNA1A MAP1S TRIM14 RCAN1 RNMT NR0B2 HMGB3 CFH MAPT STC1 FADS2 ZC3H14 HRH1 PDK1 SPARC SLC29A2 IL9R MDH1 AK2 SLC27A2 CTNNB1 LAMA3 KYNU ARHGDIA TSPO

Column: DataSheet2.xls-Table_S3-Unnamed_53
Caption: Click here for additional data file
Genes (43): BRDT DHPS GRK2 DUSP2 ARHGAP27 GPX8 IRF1 RGN PSMC2 FKBP4 TFRC WIPI1 CNBP WLS PSMB10 LDB3 CDC20 APOE TDRD7 PDLIM3 TSG101 SDHC F3 ZNF292 DCTPP1 SPDEF KLF4 FOXO3 SLC35A3 ALDH1A3 FN1 COIL RSU1 IARS1 CD40LG UBE2D3 FH DBF4 ALDH9A1 ERCC2 COMP STAM2 RGS4

Column: DataSheet2.xls-Table_S3-Unnamed_54
Caption: Click here for additional data file
Genes (43): HLA-DOA PNRC1 LTBP2 SUPV3L1 CXCL11 COX6A2 DOCK4 PPIF IP6K2 GALK1 TACC3 BST2 POLE4 COL5A2 EHD1 KLF1 PTGFR CD36 HSPB1 APOA1 CXCL12 PRDX1 ICAM1 UBE2E1 FGF17 DNM1L BTG1 YIF1A PHKG2 ATP6V1F UQCR10 AMMECR1 TLR7 DHX58 C8B SPOCK1 PLK1 RBBP8 SERPINE1 TNFRSF12A GSR HMGCS2 MSH2

Column: DataSheet2.xls-Table_S3-Unnamed_55
Caption: Click here for additional data file
Genes (42): FABP3 MYC TMPRSS3 VPS37B STAT2 ADA DHRS3 SLC6A12 KCNN1 PARP9 CA2 LMAN1 IKZF4 CDKN1C SAC3D1 IER2 PLIN2 BMP1 KIF2C SERP1 MCM2 LAMP2 ANTXR2 OPTN ITGB7 CLDN18 GLMN DDIT3 PTGIR ADD1 PTPN21 KRT8 RHOA CCL2 GJB3 COX7A2 CDC27 SATB1 ALAD EGFR TANK SORD

Column: DataSheet2.xls-Table_S3-Unnamed_56
Caption: Click here for additional data file
Genes (41): ANGPTL4 CSRP2 GSTK1 RARA HLA-F DKC1 SELENOP IRAK4 GTF2F1 GCH1 TIMP2 IL6 PRLR CD55 IL32 NT5C3A YIPF6 IMP4 REL MAL2 PRKAR2B MYL7 INCENP KAT2B TRIB3 GUCY1A1 SUCLG1 DLGAP5 PNPT1 RPL39L PSMB9 SAMHD1 LIFR DIO1 TNFSF9 C9 GPD1 CDKN2C AP3S1 GBP4 HMOX1

Column: DataSheet2.xls-Table_S3-Unnamed_57
Caption: Click here for additional data file
Genes (41): CREG1 RFC4 NARF ABCG4 BTG2 VLDLR KLK8 RGS16 CD9 SNAPC4 NDUFS6 AURKB GRWD1 SLC1A4 LAMA3 NFIL3 CFLAR HERC6 SLC2A5 TRIM25 PLPP1 ITGB5 HLA-E ACO2 PROS1 EIF4EBP1 IFI44L CSF2 SLC25A4 CALCRL LEPR TIAM1 ARHGAP5 IL17RB ARFIP1 APOBEC3G GJA1 DHRS7 TSC1 CITED2 CDKN1B

Column: DataSheet2.xls-Table_S3-Unnamed_58
Caption: Click here for additional data file
Genes (42): PRKAB1 CBR1 TIMP1 HMGCS1 BCKDHB STEAP4 CBL GCLM PROP1 FOS PPARG CDK2 FANCC CHRNA1 RIPK2 JMJD6 PSME1 EIF4A1 APOD DUT APOM PAPSS2 CDC25A PCSK4 LAMC2 AAAS ALDH8A1 SPP1 FCN1 CBFA2T3 PRDX1 CMPK2 CD2 CLU ANP32E NDUFA7 GSN PLOD2 TIMP3 FAH CSF3 UNG

Column: DataSheet2.xls-Table_S3-Unnamed_59
Caption: Click here for additional data file
Genes (41): PSMA4 SFN TOR1AIP2 CD9 F2RL2 AURKA TSPAN8 QSOX1 TFF3 DMAC2L MPHOSPH10 NRAP POLR1H ACLY NASP NFKBIE SSPN GLDC IL13 GPR132 ALDH2 NET1 TRIP13 EIF2S1 STOM GZMK IDI1 CCL5 SAMD9L PLAAT3 LEF1 FBXO7 BMP2 GRHPR LGALS7 EXT1 GOT1 FH NR3C2 GUCY1A1 WARS1

Column: DataSheet2.xls-Table_S3-Unnamed_60
Caption: Click here for additional data file
Genes (41): IFNGR1 COL3A1 HRAS UGCG CTNNA1 TIMP3 DST ME2 SLC7A5 SRP19 NDUFV2 SERPINE1 TPI1 RPS3 NR4A3 ACOT2 RTP4 CD9 RFC4 SOCS1 H1-0 CASP1 MLLT10 BMPR1B CMKLR1 HSD11B1 PDGFB FAS SLC29A2 F3 TATDN2 STAG1 LRPPRC TGFBRAP1 STX5 PRKCB EPSTI1 H2AX ABCA6 IL4R CXCL3

Column: DataSheet2.xls-Table_S3-Unnamed_61
Caption: Click here for additional data file
Genes (41): G0S2 RABGAP1 GINS2 NFKBIZ SNRPG CCND1 SCRN1 PDK2 SERPINA5 HEBP1 SLC5A6 NAT1 OXA1L SLC35B1 MVP VCAM1 TGFB1 GPX1 FASLG AMPH PDK3 PTPN2 NLRP3 PHLDA1 XPOT CCND3 KCNH1 PLK2 CLU UBA7 SPAG4 TMEM176B CFH ITPA NOS1 ELOVL6 CD99 HMMR STARD4 RETSAT GNA14

Column: DataSheet2.xls-Table_S3-Unnamed_62
Caption: Click here for additional data file
Genes (41): PHB2 ABCC8 TLR6 IMPA2 ART3 BCL10 ADGRA2 PSME2 NDUFC1 IQGAP2 P4HA2 CTNNB1 SEC31A FADS1 PARP14 IER5 E2F8 MAP3K8 JAGN1 EIF4E CCN1 DCC KARS1 ASNS IL15RA HBD SLC22A5 MIOS GJA5 MDH2 FBXO5 IL4R ANKZF1 POM121 FSCN1 FLNB CASP1 PREP LSM4 CASP10 CYB5R1

Column: DataSheet2.xls-Table_S3-Unnamed_63
Caption: Click here for additional data file
Genes (41): NUDT4 GAPDHS CLN6 B2M SSB BRCA1 VAMP7 RAB4A CITED2 UGP2 LTA4H CLTC TMEM97 RRAD PECR POLQ TNFAIP2 COL16A1 PF4 MXD1 DHCR7 EPHX2 HSP90AA1 TNFSF9 WFS1 SNCB RCHY1 IGF2R EDIL3 ARAP3 LAPTM5 CHAC1 CA2 LRP1 CCNB2 ADORA2B UQCR11 MYF6 PSMD14 BRF2 ITGA4

Column: DataSheet2.xls-Table_S3-Unnamed_64
Caption: Click here for additional data file
Genes (41): PCNA LPIN2 PEX12 CSF2 FGD4 FBXO9 RFC5 CALD1 GNAI2 CDC25B CTSD GCH1 STC2 EIF4H ENO2 GEM TRIM5 IDH3G COL1A2 SCAMP3 CAT BCKDHB MYH2 TSC2 CD38 PSMA4 MYBL2 NIBAN1 TGFB2 PTGES CD37 NPHP1 POLE3 ALDOB NDUFA5 COL2A1 SLC26A2 GP9 EZH2 IFITM2 MYOF
